Paper: PMC7040180
Gene lists read by software from the paper's tables and supplementary files (Rummagene). Names were converted to human gene symbols, whatever the organism studied; row order is not kept.

Column: Table_2.DOCX-0-Analytes
Caption: can be found on the datasheet of the different U-plex antibody sets1 in the **Supplementary Table S2**  Click here for additional data file
Genes (7): FGF21, SPARC, IL18, IL13, IL6, IL15, IL10
